Paper: PMC5543809
Source: Rummagene, which extracts columns of genes from supplementary tables. Genes are given as human symbols even where the study used another organism, and not in the table's order.

Column: v1.xml-Table_1-Gene
Genes (5): FEN1 OGG1 XRCC1 NEIL3 POLB
